Gene lists read by software from the paper's tables and supplementary files (Rummagene). Names were converted to human gene symbols, whatever the organism studied; row order is not kept.

Genes (6): ACKR2, CENPX, DIO2, DIO3, MAB21L3, UBA7
Column: ISRN.PHARMACEUTICS2014-242504.nxml--Formulation_batches
Caption: Various response parameters and summary of regression analysis and ANOVA are shown in Tables **5**  Response parameters of various formulationsF1F2F3F4F5F6F7F8F9

Genes (7): ATP5PF, F2, F3, F5, F7, F8, F9
Column: ISRN.PHARMACEUTICS2014-242504.nxml--Batches
Caption: Various response parameters and summary of regression analysis and ANOVA are shown in Tables **5**  Response parameters of various formulationsF1F2F3F4F5F6F7F8F9

Paper: PMC4040205
